Paper: PMC11527601
Gene lists read by software from the paper's tables and supplementary files (Rummagene). Names were converted to human gene symbols, whatever the organism studied; row order is not kept.

Column: fonc-14-1417459.nxml-Table_2-Gene_Symbol; DataSheet2.xlsx-Fc0_585p0_05-Gene_Symbol; DataSheet2.xlsx-top_DEGs-Gene_Symbol
Genes (23): VTN, DAP, CAT, MYOM2, IMPA2, TCN2, SLC5A8, FCGR3A, KLK12, PIGR, COL9A1, EEF1AKMT1, TST, AHSG, HAVCR2, STARD10, IL6R, EBAG9, RRAS, ERAP1, RETN, HCAR2, LOXL3

Column: DataSheet1.docx-2-Unnamed_0
Genes (14): CXCL11, CCL8, TCN2, CCL21, CCL4, CXCL13, CXCL9, CD320, CXCL10, CCL2, CCL5, CCL19, CCL3, CCL18

Column: DataSheet3.xlsx-Fc0_585p0_05-Gene_Symbol
Genes (151): UBTD2, FGD2, ITGB1BP2, SYCE1L, PAK6, CNOT9, MCEE, ACADVL, PLEKHA3, COPB2, EIF2S1, ISOC1, RHOT1, SSMEM1, AHCYL1, S100A4, CRAT, CCL22, NAP1L1, LIMD1, TBCA, PAPSS1, NTF3, RBM3, NME4, LYZ, ABCF3, CPLX2, GSTK1, UBL4A, CA6, C1QL2, CIRBP, PTPN4, AP2A2, FCGR2B, KIF23, HNF4A, SNX5, IMPA2, MYL9, HSPD1, ARL6IP1, PLXDC2, RETN, UNC45A, HSD17B4, AIP, HSD17B10, ASCC2, RRAS, CNOT1, ARFIP1, FYN, MYL12B, MAPRE2, MKNK1, PDHA2, MRPL1, MRPL12, MSC, RBM17, TIRAP, KTI12, RBM4, CDA, RAB14, FER, STIM1, ERAP1, G6PD, RAB11A, MTSS2, DNAJB4, DHRS9, UBE2Q1, CIAO1, SNTA1, INPP5D, TOR1AIP1, DMTN, FAF2, MRPL10, TFCP2L1, TBC1D5, IL6R, DDOST, SLC5A8, MAPK8, MAP2K5, PNPT1, TAF12, TNFSF15, PPP1R9B, PMEPA1, FAM221A, RBPMS2, MRPL14, STAT3, ATP5PO, MRPL55, SHANK3, GPC1, RTN4IP1, CDH4, CCL16, PDIA6, MYL12A, IL1R1, TAF15, NUDT16L1, RAB6B, LILRB5, AHSG, SARS2, ASMTL, TRDMT1, TCN2, TBL2, TXNDC5, FASN, IVD, GLRX3, DNAJC10, G3BP1, G3BP2, ENAH, IRF3, MICU2, SUGT1, EIF4B, TIMP3, PDHX, PPFIA1, PTGR3, INSR, CLINT1, EIF3G, EIF3B, CD200R1, MMAB, F11R, NRAS, MAPKAPK2, UNC13D, PAGR1, RAB4B, POLR2M, ZC3H12A, OPHN1, GSK3A

Column: DataSheet3.xlsx-top_20_DEPs-Gene_Symbol
Genes (37): PPP1R9B, LYZ, PTPN4, HNF4A, GSTK1, GPC1, RAB6B, TCN2, TBL2, FCGR2B, LILRB5, MTSS2, SLC5A8, CIRBP, TBCA, CDA, TNFSF15, AHSG, PAGR1, IL1R1, HSPD1, CCL16, CA6, PNPT1, HSD17B10, RHOT1, FGD2, CPLX2, TIMP3, MRPL1, PAK6, ACADVL, MICU2, IL6R, ARL6IP1, INSR, PDIA6
